Gene lists read by software from the paper's tables and supplementary files (Rummagene). Names were converted to human gene symbols, whatever the organism studied; row order is not kept.

Genes (728): COG3 FAM3B KIF13B HEXB PSMB6 SLC39A14 BRD7 AGPAT5 NUFIP1 ECHS1 ATMIN MLF2 NDUFA9 MSRA DEF8 CDC40 NLN HSDL1 AMD1 BCL2L14 ATP9B USP10 NUP88 GPALPP1 IER3IP1 NUS1 EPHX2 GET1 MBTPS1 TSPYL1 CHST5 BACE2 MYO1C NUDT12 MTO1 C11orf71 HACE1 COX15 PNISR MDN1 CHD1 SLC60A2 PURG STAR FAM168B TMX3 TNFSF12 DERA ETS2 PSD3 SLC16A10 CCDC43 SLC12A4 SNAP91 AMMECR1L BNIP3L CMAS PLPP5 TRADD TENT5A ELAC1 ATP2C2 VDAC3 G6PC3 HGSNAT TMEM101 LPAR6 ETV6 COQ3 VPS36 SETDB2 RNLS ATXN7L3 COTL1 RUBCNL ZFHX3 RAB3GAP1 KCTD11 SRSF12 KIAA0513 GAN PRSS35 ZNF23 GTF2H2C CTDNEP1 HEBP1 LEPROTL1 ORC3 INTS10 PRPF8 ZNF292 POPDC1 EGR3 LGI3 RNF146 DNMBP DYNLRB2 MYCBP2 HDHD2 EEF1A1 PIAS2 TAF9 CCAR2 MC1R MCM6 RHOBTB3 UTP4 CWF19L1 ARHGEF10 CFAP20 SLC20A2 DDX28 LHFPL6 PRMT7 TNPO1 MALT1 RYBP FBXO31 BAG4 CLASP1 ZFP90 RNF167 AMFR GTF3C6 TNKS GUCY2D FARP1 SHLD2 AARS1 HSF4 TRIM13 MPHOSPH6 CHUK IL6ST GIN1 N4BP2L2 CREBL2 COG8 LMBRD1 PPARA RAD17 BRWD1 GPS2 EXTL3 IRAK1BP1 CHRNA2 MT1G KBTBD7 IBTK GPAT4 CFAP206 ELP2 TMEM170A TNFRSF10A DOP1A TNFRSF10D MPDU1 SUCLA2 RNASEH2B CDH13 IKBKB ATP6V0D1 TTI2 TPT1 RPL17 LYSMD3 PTK2B FIG4 PSMD7 FBXL4 ENKD1 WWOX ERLIN2 POLR2A MBD5 TRAPPC1 RNF170 SMN2 REV3L ANKRD11 PDE4D RPF2 SESN1 ABCC4 DPYSL2 ZUP1 THAP1 CCNC CIAO2B EIF4EBP1 UBE3D MARVELD3 SYNCRIP ENTPD4 SMAD4 ERLIN1 RNF122 RFXAP ITGA6 CSNK2A2 PLPBP NUDT21 PTCD2 PCM1 UTP15 LSM12 ACADVL DCTN6 FBXL17 MTMR7 SH3BGRL2 NEDD4L SENP6 ZNF384 FHIP2B USP45 BTF3 DERL2 MEAK7 COQ9 MMADHC SEC63 BIN3 VPS37A FGFR1 ATAD1 EPG5 RCBTB1 PFN1 WTAP PHB2 SHQ1 TM2D2 SLC7A2 MTRES1 BBS2 HNMT CD164 BTAF1 AP1G1 CYB5A NUP93 ZNF821 NT5E CDYL2 SDHAF4 B4GALT6 RBL2 MAN2A1 RARS2 RELCH ASH2L MLYCD VPS53 RTN4IP1 TSR1 PFAS CUL4A FOXF1 ELOVL4 ZCCHC2 GOT2 GTF2F2 DHX38 C12orf57 POLR2C ELP3 SCRN3 DHRS12 EPHA7 CAB39L ZNF395 GOPC CMTR2 DPH1 LONRF1 CYB5B BNIP3 TM9SF3 GPATCH8 TGDS PPP2CB UTP14C FRAT2 ACMSD DDX19A TDRD3 RAB27B UFM1 CYB5R4 CLN5 RTTN FA2H ELF1 ERCC3 SDR42E1 SLC25A11 TBC1D4 LSM1 NIP7 SNX14 MRPL51 SCARA5 DDX47 SOBP FRK ZNF24 DHX29 CEP43 FZD3 DDHD2 ANKFY1 GTF2E2 SPG7 SUPT20H VPS39 ERBIN BLNK ZNF236 HMGB1 MRAP2 MAF ESD CEP162 FNDC3A HEATR3 PPP2R2A PTPN4 COX7A2 HMBOX1 ABHD13 TRIM23 ARL5A IQGAP2 DSC2 COG6 SLC25A37 CDKN1B PDCD11 HDAC2 SARAF ATP8B1 RCBTB2 KCTD9 PIGN KPNA5 FAM135A CDH1 LIMK2 QRSL1 MCM9 TMEM256 NOB1 EPB41L5 TANGO6 CCNT2 TENT4B PNRC1 NAE1 AK9 HSF2 NARS1 NEK3 AKIRIN2 ANKRA2 FUBP1 CDC50A BCCIP VAC14 COMMD6 GOLGA7 TBX18 PHAF1 PPP3CC SLC7A6OS NUTF2 NCOR1 KBTBD11 PREP WFDC1 CDC16 SF3B3 NT5DC1 RASA1 SP3 PINX1 TRIM35 M6PR GFM2 ACVR2A NDUFAF4 FCSK MAPDA ALG11 NUDT18 NCAPD2 RSPRY1 YWHAE PJA2 TCP1 CDK19 CEP57L1 SORBS3 DYNC1LI2 UBE2J1 ERCC5 PPIP5K2 CFAP263 GRN EIF4A1 SLC35A1 GLOD4 PTPN6 WBP4 HPS1 CYB5D1 TRAF3IP2 TUSC3 EPC2 PSME3 TXNL1 NSD3 PCCA DSG2 GSE1 SLC25A15 C8orf58 RBM26 LCT FNTA FOXJ2 MGAT5 CCDC122 TMPRSS2 ADAT1 TAF1C PM20D2 DOCK5 PHC1 NRG1 CENPT RNASEK HPS4 WDR7 CES2 SLC25A30 TXNL4B RANBP10 SERINC1 MBD2 GSR ADGRG1 SMAP1 TPI1 ELOVL7 PEBP4 LYRM2 ANKRD6 SLC25A39 LCMT2 MYH10 VPS4A CHMP1A MRPL43 ITM2B SOCS6 POLK PPIL6 MAK16 ZSWIM6 C1QBP SAP130 EMC8 ASF1A MRPL18 SMPD2 ING4 RBPMS TUG1 INTS9 KIF1C CLU UBXN8 ZFP1 FDFT1 POLR3D PSMG1 ACTA2 LYPD1 TRAPPC2L ME1 SETBP1 KIAA1328 ZBED3 RIOK2 AFG1L BIVM MT1X FAXC SPOPL MRPS31 FBXO16 E2F4 TP53 ALOXE3 TBC1D12 SMAD9 CASP8AP2 DDX19B GLUD1 ZC3H13 RPRD1A DCBLD1 MTUS1 DARS1 SNX3 NECAP1 FCHO2 NOL3 SCARA3 MTMR9 CMIP BMP1 OSTM1 ADAM9 ATP5MK CDADC1 HDDC2 DHODH RHOBTB2 ATG5 GPR63 RNF180 LCP1 ZBTB24 WBP11 AKAP11 UGGT1 DUSP16 NFATC3 HINT3 LCA5 PITPNA RGMB MPP3 GABARAPL2 PDE8B TSPYL4 PHLPP1 RNGTT MAP3K7 LRCH1 SMIM8 NEFL LTBR RPL13 MTMR3 ANKRD22 CRISPLD2 TPD52L1 MT1B CAST FAM229B COX4I1 KLHDC4 SLC16A13 IDE HPS6 KARS1 ARHGAP19 MT1F DRC4 TSHZ1 CDK10 SLC25A46 PAM MOCS2 MTRF1 TNFRSF10C FOXO3 VWA8 ASCC3 TLK1 UBTF ESRP2 UBB WRN CRK RWDD2A USP5 EDC4 WASF1 INTS6 MMS22L SEMA4G CYLD FAM174A CCNDBP1 KPNA3 PEX5 ZNF532 CHD9 LETM2 COG4 BLOC1S2 PAFAH1B1 LRP6 MAP1LC3B XPO7 LDHD KLHL36 TNFRSF10B DYM CLYBL GPBP1 TUBE1 MED4 CERT1 CHD3 UBXN4 ZDHHC7 UCHL3 FXR2 BCKDHB EDNRB EBPL UFL1 MTHFSD LAMP1 TPP2 MANEA MED11 SLC39A6 ZFYVE16 CIAPIN1 ZNF397 COPS7A ALOX15B SMIM19 RWDD1 GABARAPL1 THOC5 MARCKS IWS1 HOOK3 NDFIP2 SUGT1 R3HDM1 TSC22D1 CFDP1 AP3M2 POLR2D PPP4R2 HDAC5 WWP2 ZBTB4 WDR36 TK2 CNOT1 BRF2 CHTF8 PPWD1 CDK7 APRT WDR59 PHIP ERICH1 PIWIL2 RRAGD FBXL3 WAPL TENT2 CCDC25 DNAJC3 WDR41 DMTN ATP5F1A IGSF5 ATP6V1B2 DIS3 SHBG TUBG1 PIK3C3 TERF2IP DVL2 GALNT1 RB1 ARMC2 WDR33 MATCAP1 HSBP1 GCSH TMUB2 PDSS2 CNOT7 NIFK NT5C2 ZCCHC14 VAMP2 HERPUD1 TCF25 RP1L1 ADRA1A QTMAN ARL15 ATP7B EXOSC8 ZNF518A NLGN2 GLG1 NOC3L PTGR3 POFUT3 C16orf46 ARK2N ATN1 PGM3 ERI1 SLC17A5 SEC11C ATXN10 NUP58 SAMM50 OGFOD1 HMGN3 EMG1 LMAN1 TMEM161B
Column: mmc2.xlsx-Sheet1-Table_S1_related_to_Figure_1_The_human_prostate_cancer_deletome_list_containing_730_genes_frequently_deleted_in_human_prostate_cancer
Caption: We generated a list of 730 genes deleted in human prostate cancer (**Table S1**)  Table S1. The Human Prostate Cancer Deletome List Containing 730 Genes Frequently Deleted in Human Prostate Cancer, Related to Figure 1

Genes (256): RXRA HLTF SP4 FOXH1 HESX1 KLF4 GABPA IRF3 GATA6 ELF3 MXI1 DLX1 HIC2 E2F7 ZBED1 RELA TCF7L2 MAX BHLHE40 HES2 TBX19 AR RFX5 CREM TP53 ZNF740 HIF1A PBX1 HSF2 MAFG MNX1 PBX3 FOXP1 IRF2 SOX8 DBP THAP1 TFAP2A RORA E2F1 CEBPG ARID5A TFEB SPIC MLXIPL CENPB POU4F1 HMBOX1 NFKB1 SOX13 TFAP2C GMEB1 ELK3 HNF1B CEBPD NR4A1 MYB CEBPA ZNF24 SP2 MYC USF1 ERG MYBL1 BHLHE41 ATOH1 NFE2L2 HSF4 NR2F6 SPDEF HSF1 STAT6 BCL6 NKX3-1 RFX2 NFYA ZNF143 TP73 NPAS2 RFX1 SOX4 TEAD2 MNT MECOM JUND MYBL2 NFIX TCF7 NFIC YY1 HOXC12 FOXK2 CEBPB KLF5 LHX2 KLF9 SMAD3 SOX11 MEF2A GSC CREB1 SP1 ARX ZBTB18 HOXC9 ELK4 ETS1 ZNF384 FOXA1 MEF2D SOX15 ESRRA RORC CTCF HMX1 ZEB1 SOX9 GBX2 BMAL1 ASCL2 YY2 FOXO1 CUX1 CREB3 BATF3 TBX2 ZBTB7A HOXB3 ATF4 SP3 GFI1 TGIF1 ZBTB33 IRF1 NRF1 RARA NFAT5 MITF EHF ETV3 IRF5 ELF1 MAFK SP8 ARID3B HOXB13 RFX3 LEF1 STAT1 HEY2 PAX9 USF2 NFKB2 NKX2-3 NFATC3 NKX3-2 E2F3 PKNOX1 RELB E2F4 NFYB MAFF NRL E2F6 TCF3 ZBTB7C MAFB NFIL3 POU2F3 HES1 NR3C1 FOXK1 HIC1 JUNB POU2F1 ONECUT2 ZFX JUN GRHL2 RARG SRF CLOCK HOXA10 CREB3L2 XBP1 NR2F1 ELF4 TCFL5 TEF ZNF263 E2F2 REST HOXC13 RARB DMBX1 TFAP4 TFDP1 SREBF2 TEAD4 JDP2 FOSL2 RUNX1 E2F8 ATF7 ERF RBPJ SIX1 ETV6 FOS HLF REL ESR1 TCF4 PAX1 GATA2 POU5F1B PPARG TBP NR2C2 ELK1 FOXJ3 LHX6 SNAI2 HNF1A HNF4G NKX2-8 ZBTB7B MTF1 SIX2 KLF16 TGIF2 RUNX2 IRF9 EN2 LIN54 ALX3 ZNF282 NFATC1 TEAD1 TCF12 RREB1 POU3F2 HEY1 GRHL1 ALX4 STAT3 NR3C2 NFIA ETV2 SREBF1 NR2F2 KLF13 MLX HINFP PKNOX2 EGR1
Column: mmc6.xlsx-Integrated_analysis_results-Table_S5_related_to_Figure_6_Results_of_the_CRISPR_based_functional_screening_and_the_sequences_of_guide_RNAs_targeting_the_top_22_candidate_TFs
Caption: See also Figure S6 and **Table S5**  Table S5. Results of the CRISPR-Based Functional Screening and the Sequences of Guide RNAs Targeting the Top 22 Candidate TFs, Related to Figure 6

Genes (22): ERG BHLHE41 SOX9 NR2F1 MYBL1 RFX2 RFX5 ELK1 RELB ETV3 ETS1 FOS HESX1 POU3F2 RUNX2 ERF HOXB3 SNAI2 TBX2 MAF NR3C1 PPARG
Column: mmc6.xlsx-guide_RNA_sequences-Table_S5_related_to_Figure_6_Results_of_the_CRISPR_based_functional_screening_and_the_sequences_of_guide_RNAs_targeting_the_top_22_candidate_TFs
Caption: See also Figure S6 and **Table S5**  Table S5. Results of the CRISPR-Based Functional Screening and the Sequences of Guide RNAs Targeting the Top 22 Candidate TFs, Related to Figure 6

Genes (21): BHLHE41 ETS1 NR2F1 TBX2 RUNX2 ERF ETV3 PPARG SOX9 RFX5 FOS SNAI2 RFX2 HOXB3 RELB HESX1 MAF ERG MYBL1 POU3F2 NR3C1
Column: mmc6.xlsx-Results_of_Functional_Screening-Table_S5_related_to_Figure_6_Results_of_the_CRISPR_based_functional_screening_and_the_sequences_of_guide_RNAs_targeting_the_top_22_candidate_TFs
Caption: See also Figure S6 and **Table S5**  Table S5. Results of the CRISPR-Based Functional Screening and the Sequences of Guide RNAs Targeting the Top 22 Candidate TFs, Related to Figure 6

Genes (171): LMBRD1 GPAT4 SLC60A2 NARS1 DDX47 TRAPPC2L IGSF5 UGGT1 PSME3 NIFK WASF1 AMMECR1L ZCCHC14 PPARA GPBP1 EPG5 COQ3 NEDD4L ADGRG1 NOL3 HDAC5 ITM2B TNPO1 CUL4A MT1G RBM26 RAB3GAP1 MAP3K7 RAD17 NUP93 BRD7 CLASP1 FXR2 ITGA6 ESD RTN4IP1 DDHD2 CCNT2 GALNT1 CYB5D1 IRAK1BP1 WRN DERA B4GALT6 FDFT1 SUPT20H FCSK UCHL3 UTP15 DSC2 RARS2 ZNF532 CEP57L1 CYB5A FBXO16 ATAD1 ESRP2 VPS39 MATCAP1 SHBG NEFL DOCK5 CERT1 MCM9 LMAN1 POFUT3 SLC35A1 FZD3 MAN2A1 MRPS31 TRAF3IP2 BLOC1S2 ZNF292 LRCH1 FAM168B UTP4 ARK2N SUCLA2 FAXC CDC40 VPS53 EXOSC8 POPDC1 RNF146 SDR42E1 COG6 ERBIN RPRD1A MPHOSPH6 CHD1 PPP4R2 TPT1 TXNL4B MT1X LAMP1 ALOX15B CDH1 POLK TSR1 USP5 RUBCNL PIGN RB1 CMIP TLK1 FBXL4 TGDS AP1G1 ZNF518A TSPYL4 MDN1 TNFRSF10D HMGN3 REV3L LTBR ZFP1 PGM3 RNASEK ARMC2 PTPN4 PPIP5K2 ELOVL7 LPAR6 HINT3 CDH13 PTK2B RYBP CCNC BAG4 HDHD2 PFN1 ACTA2 RANBP10 ERLIN1 AK9 CDKN1B NAE1 PRSS35 SLC20A2 ANKFY1 PRMT7 SDHAF4 LRP6 PCM1 DRC4 CHTF8 RBL2 BTAF1 ELP3 DCBLD1 RPF2 EXTL3 FOXJ2 MRPL18 SETBP1 BNIP3 CDC50A MLYCD ME1 SPG7 SMN2 LSM1 RPL17 RNGTT PHB2 DERL2 HSDL1 TMX3 NOB1 SLC39A6 CDC16
Column: mmc4.xlsx-3_top_gene_lists-Table_S3_related_to_Figure_2_Results_of_RIGER-E_analysis_of_all_730_genes_and_the_list_of_the_top_8_candidate_genes_identified_from_the_in_vivo_library_screening
Caption: A p value of <0.0001 resulted in 172 genes as potential candidates (Figure 2A; **Table S3**)  Table S3. Results of RIGER-E Analysis of All 730 Genes and the List of the Top 8 Candidate Genes Identified from the In Vivo Library Screening, Related to Figure 2

Genes (80): TMEM256 CDADC1 MYCBP2 PURG GABARAPL1 EGR3 SDHAF4 MT1B BMP1 FA2H SH3BGRL2 KIF1C LCA5 DDHD2 ERCC5 SMAD9 HOOK3 SESN1 NCOR1 PDE4D RNLS FBXL3 DYM FNTA ABHD13 SMAP1 ACMSD RUBCNL USP45 DCBLD1 TPP2 MEAK7 ZNF397 PFAS B4GALT6 XPO7 SYNCRIP NUDT21 ENTPD4 SLC60A2 VAMP2 EPG5 RBL2 TDRD3 NLN CHD3 GTF2F2 ATP7B RWDD2A FGFR1 PTPN6 RCBTB2 GET1 MTMR9 MRAP2 CCNDBP1 DCTN6 NSD3 CHD1 ERBIN TM2D2 GIN1 MLF2 GTF3C6 HDHD2 EDNRB TP53 ERLIN1 UBE2J1 THAP1 MT1F CLU SLC25A11 ANKRA2 PCCA TANGO6 SCARA3 ATP2C2 CRISPLD2 ZSWIM6
Column: mmc4.xlsx-3_top_gene_lists-Unnamed_1

Genes (145): PPP2CB FAM135A PM20D2 ZNF236 RWDD2A BLNK CTDNEP1 PDE4D COMMD6 CDKN1B VAMP2 LMBRD1 AP3M2 BRF2 SLC25A46 FOXJ2 MGAT5 SHQ1 TM2D2 PTPN6 TDRD3 SDHAF4 FHIP2B SLC7A6OS SARAF DCBLD1 IWS1 MT1B UBE2J1 CLU ARL15 FCSK TSR1 CHD1 SESN1 ANKRA2 KIF1C CHD9 TLK1 TMEM101 HPS4 TMEM170A FGFR1 SOBP LHFPL6 RNLS EDNRB HDDC2 ZNF384 FOXO3 TBC1D4 TSC22D1 PURG ENTPD4 MPP3 PPP4R2 USP45 FNTA NT5DC1 TPP2 SLC25A11 MT1F TRIM35 AFG1L TP53 GAN PNRC1 SCARA3 EMC8 UBTF ZBED3 EPG5 GABARAPL1 NLN ANKFY1 NUFIP1 MAP1LC3B ZSWIM6 CEP162 HOOK3 DOCK5 ANKRD11 THAP1 ACVR2A UBXN8 EGR3 THOC5 HMBOX1 FA2H DDX19B GTF2F2 LSM12 RUBCNL CMTR2 CHD3 CLN5 GET1 UFM1 WBP4 LCA5 SYNCRIP RCBTB2 ATP7B ZBTB24 PFAS POPDC1 ABHD13 ACMSD ERLIN1 LDHD NUS1 MANEA CWF19L1 MEAK7 CCDC25 ZNF397 DVL2 ATP2C2 LMAN1 TNFRSF10C NCOR1 TBC1D12 CRISPLD2 RBL2 MBTPS1 SRSF12 LONRF1 OSTM1 CDH13 SMAD9 ZNF821 DHX29 CCNDBP1 MLF2 SMAP1 VPS37A ERCC5 LCP1 ERBIN TANGO6 SCRN3 TXNL1 GIN1 HACE1 ZFHX3
Column: mmc4.xlsx-3_top_gene_lists-Unnamed_2

Genes (8): RBL2 RUBCNL ERBIN ERLIN1 EPG5 CHD1 DCBLD1 SDHAF4
Column: mmc4.xlsx-3_top_gene_lists-Unnamed_3

Genes (702): ARMC2 CNOT7 ELP2 WFDC1 SAMM50 LIMK2 ZNF292 ACMSD ZCCHC2 DPH1 HEATR3 EXOSC8 ZDHHC7 SHBG DHX29 CREBL2 TMEM256 CES2 TRAPPC2L UTP14C LPAR6 FBXL3 MARVELD3 RARS2 PNRC1 TCP1 PSD3 VAMP2 PPP2R2A ESRP2 BRD7 DARS1 AK9 HGSNAT NT5E LAMP1 HDAC5 NUDT21 TMEM161B MTMR9 ELOVL4 LCT PURG ZNF23 ALOXE3 TRIM35 MAP3K7 MT1B KIF13B ERLIN1 ZNF236 POLR2C TNFRSF10B CHD3 CDC40 BTAF1 PPIL6 SYNCRIP KLHL36 GOLGA7 COQ3 DERL2 CCNT2 RNGTT VPS37A GET1 DHX38 NCOR1 WDR36 PHIP SORBS3 MTHFSD NARS1 TUBG1 CHMP1A CCDC25 FCSK TMEM101 LCP1 DDX19B FOXF1 ETS2 CDH1 POFUT3 FBXO16 MBTPS1 SP3 NDUFA9 BBS2 PINX1 BNIP3L TUSC3 LGI3 SRSF12 RWDD1 TMEM170A MED11 CLYBL IDE PHC1 ADAM9 NUP88 NOC3L UBE2J1 DRC4 TSHZ1 PHB2 RNASEH2B ZUP1 MSRA NCAPD2 KLHDC4 KBTBD11 TPI1 CD164 IKBKB PRMT7 GTF2F2 COPS7A GLUD1 RASA1 NUP93 SLC25A39 SNX3 RNLS PREP PFN1 GLG1 APRT AP1G1 BACE2 LETM2 SH3BGRL2 DPYSL2 BMP1 UFM1 CASP8AP2 RFXAP HEXB RHOBTB2 UFL1 PNISR UTP15 PSMD7 MAPDA CEP162 LYRM2 GOT2 TSPYL4 SPOPL PPARA CAST FARP1 PDE4D CYB5A GPR63 RNF122 NUTF2 KBTBD7 G6PC3 SLC25A11 EPG5 SLC7A2 NUP58 RPF2 FUBP1 EDC4 VPS39 POPDC1 WASF1 CUL4A SETBP1 PSMB6 RBL2 FOXO3 CENPT OSTM1 LSM12 HSF2 RPRD1A MLF2 SLC25A30 TNKS SLC12A4 C1QBP MMADHC POLK GALNT1 NUDT18 SCRN3 HEBP1 VAC14 UBXN8 FAXC ANKRD11 HDHD2 FRK HPS6 CFAP206 UBXN4 KPNA3 GPAT4 TNPO1 CYB5B ZFP1 BCKDHB AMFR IER3IP1 NECAP1 FGFR1 PSME3 MTUS1 PRSS35 RCBTB1 SEC11C ZFHX3 CWF19L1 RCBTB2 HSDL1 FBXL17 NUDT12 SERINC1 AKIRIN2 LONRF1 DNMBP ZNF395 LSM1 KARS1 MRPL51 CDK10 ATXN10 CIAO2B TDRD3 HACE1 AMMECR1L RWDD2A SARAF MTO1 PAM MAF SLC17A5 CTDNEP1 COX7A2 EPC2 ALG11 LMAN1 STAR COQ9 REV3L KIAA1328 TRAF3IP2 MARCKS MT1F C12orf57 FNTA TBC1D12 ZFYVE16 FXR2 TRADD FZD3 SLC60A2 TM2D2 YWHAE ATP5MK HDDC2 ARHGAP19 NFATC3 PM20D2 IRAK1BP1 PEBP4 MCM9 EGR3 PRPF8 ERCC5 PSMG1 GABARAPL2 DSG2 POLR3D UBE3D HMBOX1 NDFIP2 COG4 CDK19 GABARAPL1 PHLPP1 RBM26 CDC50A CFDP1 IGSF5 MCM6 CEP43 DYNLRB2 ASH2L CFAP263 ATP7B NT5DC1 MOCS2 TMUB2 ZBTB24 ELOVL7 ESD LHFPL6 ITGA6 SUPT20H HMGB1 COTL1 NDUFAF4 TENT5A RRAGD PDCD11 MTRES1 NEK3 TPT1 SMAD9 ACADVL WBP11 ZNF397 FA2H ANKRD22 SLC7A6OS CDKN1B RNF146 ZC3H13 PTK2B ZCCHC14 GSR GTF2E2 SLC16A13 DERA LYSMD3 KPNA5 PPP3CC DHRS12 CCAR2 ELP3 FNDC3A VPS4A ALOX15B RP1L1 VPS53 ATG5 TP53 LRP6 GOPC ORC3 LMBRD1 RB1 COG8 ATXN7L3 EDNRB MPDU1 AFG1L TTI2 SHLD2 CHRNA2 CCDC122 SMN2 MRAP2 SLC39A14 CHD9 AMD1 FBXL4 UCHL3 SENP6 B4GALT6 TMPRSS2 SOCS6 RELCH COX15 IQGAP2 USP45 PPIP5K2 FRAT2 RTTN NEFL PTPN6 CCNC ELF1 PDE8B RPL13 NOB1 CRK CLU MED4 RNF167 ERBIN DSC2 QRSL1 SETDB2 DDX19A TRIM23 HMGN3 HNMT SLC25A37 THAP1 DCTN6 GTF2H2C EXTL3 RYBP ACTA2 HOOK3 PAFAH1B1 MDN1 GPATCH8 MT1G DIS3 RAB27B NSD3 PIAS2 CMIP PIGN ELAC1 MGAT5 ARK2N SLC25A46 TSPYL1 ABHD13 SMIM8 BLNK ATP8B1 DNAJC3 AP3M2 MLYCD RTN4IP1 WRN ATP5F1A ZSWIM6 TNFRSF10C CDH13 PEX5 ATN1 MPHOSPH6 FOXJ2 CYB5D1 ATMIN SF3B3 SNX14 TGDS TK2 SPG7 MBD5 ARL5A CLASP1 POLR2A RIOK2 CLN5 INTS10 CDC16 THOC5 HERPUD1 DDHD2 FDFT1 FAM174A C16orf46 RAB3GAP1 RNF180 TRAPPC1 DUSP16 SUGT1 SOBP CIAPIN1 TANGO6 MTMR7 SNAP91 C8orf58 TPP2 PPP4R2 RHOBTB3 MYH10 CCNDBP1 BCL2L14 PFAS MT1X EBPL RNASEK KCTD9 HSBP1 BTF3 SHQ1 ADGRG1 ADAT1 ERCC3 WDR59 TSR1 LTBR SLC25A15 SCARA3 CAB39L SMAP1 MALT1 PIK3C3 SLC35A1 RAD17 HDAC2 FBXO31 BAG4 ZNF518A DYNC1LI2 ATP6V0D1 RGMB CDYL2 ZFP90 DVL2 ANKFY1 EMC8 ERI1 NUS1 USP5 ZNF821 MANEA TERF2IP CHUK EIF4EBP1 GAN ZBTB4 CCDC43 VDAC3 MTMR3 TNFRSF10A AARS1 PCCA GIN1 NUFIP1 TENT4B PHAF1 PDSS2 ATP9B GPBP1 SESN1 WAPL ETV6 DEF8 DDX28 ITM2B TBC1D4 PGM3 CSNK2A2 KIF1C SEC63 SMIM19 BLOC1S2 AGPAT5 SDHAF4 CHD1 MATCAP1 MBD2 USP10 MPP3 FCHO2 CYLD IBTK DCBLD1 TBX18 LRCH1 ERICH1 MAP1LC3B CDK7 ZNF532 NT5C2 KIAA0513 PPWD1 GLOD4 PPP2CB ACVR2A FAM229B M6PR MYO1C EEF1A1 TCF25 GSE1 CRISPLD2 PJA2 LCA5 MTRF1 SUCLA2 MAK16 BNIP3 ING4 PLPBP SMPD2 FIG4 NOL3 IWS1 NAE1 SCARA5 TXNL1 UBTF INTS9 GUCY2D CNOT1 PLPP5 TXNL4B MRPL18 GPS2 EPHA7 DDX47 SAP130 TM9SF3 RSPRY1 SDR42E1 DMTN TPD52L1 TLK1 ENTPD4 PCM1 ECHS1 TRIM13 HPS4 BRF2 COMMD6 NIP7 CMAS CERT1 KCTD11 FAM168B QTMAN CEP57L1 EMG1 RUBCNL EPB41L5 NIFK MAN2A1 GTF3C6 DOCK5 XPO7 UTP4 OGFOD1 GFM2 LCMT2 ASF1A PITPNA TMX3 DYM CMTR2 NEDD4L ABCC4 BIN3 COG6 LDHD DHODH NLN ANKRD6 ADRA1A R3HDM1 HSF4 CHST5 EPHX2 SLC39A6 WDR41 MRPL43 TENT2 TNFRSF10D TUBE1 PIWIL2 ANKRA2 TAF1C FAM135A NLGN2 ATAD1 VWA8 ME1 ATP2C2 MRPS31 MEAK7 CYB5R4 SMAD4 UGGT1 ZNF24 WBP4 RANBP10 GCSH HINT3 PTPN4 ZNF384 SLC20A2 WDR7 ZBED3 CFAP20 TSC22D1 VPS36 RPL17 BIVM SLC16A10 ARL15 MC1R E2F4 UBB RBPMS HPS1 CDADC1 ATP6V1B2 LYPD1 POLR2D BCCIP PTCD2 MMS22L MYCBP2 CHTF8 FHIP2B PTGR3 DOP1A ARHGEF10
Column: mmc4.xlsx-RIGER_results-Table_S3_related_to_Figure_2_Results_of_RIGER-E_analysis_of_all_730_genes_and_the_list_of_the_top_8_candidate_genes_identified_from_the_in_vivo_library_screening

Genes (255): HPCAL4 PRPF8 DDX3Y HOXB6 PXDN PLD1 HMGCS2 FGF22 MAP1LC3A ITGA3 PARM1 UGT2B11 USP9Y MECOM CCDC74B TRPV3 C16orf89 DAAM2 CES3 BFAR DUSP4 SULF2 MCIDAS SYDE2 TMT1A CD163L1 CPT1C HS3ST4 CYRIA HPSE ZNF714 MAT1A AGT CACNA2D1 TSPAN32 KCNK9 HSD3B7 TGFBR2 ICAM1 SCUBE1 ST8SIA4 GDF15 NRIP3 CAMK2N1 TMEM59L EGR1 NFATC4 LRG1 GHDC RPH3AL RBPMS2 ACAA2 OAS1 ABCG2 CTAG2 PYGL ZFY BAMBI MAB21L4 DHRS2 EPHA7 PRDM16 SP140L CD55 SEMA6B LYPD6B TLL1 SP100 COL5A1 ARPIN SAMD4A CHD1 SP8 BHLHE41 ADAM23 MRAS ACMSD PKNOX2 TMCC3 LAMB3 VWA2 HS6ST2 DHRS3 HOPX TSPAN7 EIF1AY BCAN ZSCAN31 SOD3 GNG4 GXYLT2 TRDN BCAM ZNF334 NRXN3 CBLN2 CILP2 IGIP ZNF257 SNCA GPR143 TNNT1 ITGA11 CYP11A1 PURA TRIM54 LUZP2 CCM2L ARHGEF25 PGC ARAP3 GBA3 RASD1 TRIM38 NAV2 LINGO1 ZC4H2 SNAI2 SLCO3A1 NR3C1 CYP2S1 CA9 STUM ARHGAP20 RND3 FOS CAMK2B PRKG2 FBXO15 IGFBP5 FOXJ1 ANKRD2 CDH12 DNAH2 CLN8 PEG10 KCNH2 CLCN4 RHOBTB3 CHST3 NEFL BARX2 DISC1 IFT57 RHOBTB1 PELI2 MAP1B NEURL3 CRYAB TINAGL1 PRSS12 PHLDA3 ADRA2A HTR5A ZNF665 LYPD6 ADGRB1 PGLYRP2 ADORA1 PKIB ALDH1A1 HERC5 ZNF737 PPARG SRPX CRISPLD1 CLSTN3 MAP7D3 ELFN2 RANBP3L CYYR1 PDGFC TBX4 AFAP1L1 ALB NLGN4Y TENM1 MDK GPR156 AGR2 LRATD1 DPYD IL32 CCNB3 HLA-DQB1 ACOX2 DIO1 SLC25A48 SYT13 KALRN NR2F1 RHBG TMSB4X TSPAN6 SOX9 ITGB8 UGT2B15 DAB1 RNF152 SOX5 CLU FGF9 PCDH7 ORAI3 XAGE3 CA11 IGFBP3 TSPAN8 SCNN1G MAGEA4 GPR27 WNT6 UTY SNCG RALYL HLA-B APOC1 RAET1E P2RX7 PPP1R14C SLC22A10 MAN1A1 ROBO1 UGT2B17 ZNF728 MAF IKBKE CPS1 TSLP RPS4Y2 FA2H KDM5D OPTN NEDD9 BST2 TMC5 PREX1 PTGS1 VIM ATOH1 PRKN MT1F GC CD33 MADCAM1 INAVA UGT2B28 TNC SOX11 PIK3R5 RGS11 ELOVL4 BEST4 PITPNC1 DNM3
Column: mmc5.xlsx-Top_changed_genes-Table_S4_related_to_Figure_5_Top_changed_genes_and_results_of_PANTHER_pathway_analysis_based_on_RNA-seq_analysis
Caption: See also Figures S4 and S5 and **Table S4**  Table S4. Top Changed Genes and Results of PANTHER Pathway Analysis Based on RNA-Seq Analysis, Related to Figure 5

Genes (280): CHST3 NEFL ZNF488 MSI1 BMPR1B CD33 PHLDA3 ZNF648 BFAR RPS4Y1 CYP2S1 SP100 HR TMSB4X SPTBN1 ABCG1 HS6ST2 SGK2 AGT PPP1R14C CNTNAP3 FCMR HRH1 RGS11 HCLS1 TSLP ZNF365 HSPB8 CCM2L RND3 MAGEA4 EPHA7 MAB21L4 NRXN3 BHLHE41 FAM20C GPR156 PLAAT4 PRDM16 RANBP3L TRIM54 BARX2 FGF9 POU3F2 SFN ABCG2 TMTC1 SCD5 PRSS22 NR3C1 UGT2B11 CT45A10 ADORA1 ARHGAP20 TSPAN8 TMEM171 BCAS1 MAF PKIB VIM RPS4Y2 SYT17 NAV2 ALDH1A1 RTL5 ARHGDIG PRKG2 RUMY4 AGXT AGPAT4 CD163L1 CTAG2 INAVA SOD3 LAMB3 PEAK1 GUCY1A1 TMEM200C GALNTL6 UTY DAB1 HOPX TGFBR2 ACOX2 ZC3H12C SP140L VCY PLD1 PDE1A PARN ITGA11 CACNA1I ZSCAN31 MT1F ALB CPVL DHRS2 ATOH7 MAT1A SYDE2 DAAM2 NLGN4Y LRATD1 NOX5 MAP1B TMT1A HSD3B7 PDGFC UGT2B17 TTC23L SNAI2 SAMD4A SLITRK5 PKNOX2 ACSL5 PEG10 ZNF728 CLCN4 LYPD6 PARM1 DNAH2 KRT80 LINGO1 KALRN DDC SNCA ADAM23 TSPAN32 FA2H EPHB2 CERK MECOM SYT13 TBX4 PRKN PRLR HS3ST4 SP8 SAMD5 ZFY DPYD CACNA2D1 TEX15 RHOBTB1 RUNX1 DDX3Y TMEM45A ZNF714 CASP10 SOX9 GHDC CYYR1 CYRIA ACKR3 ITPR2 TCERG1L MCAM NPPC EIF1AY SNCG PRSS12 TNFRSF19 THBS2 ARPIN PTGS1 ELOVL4 XAGE3 TRANK1 SOX5 PPARG APOL3 NFATC4 MAP7D3 ROBO1 ELFN2 ZNF257 AGR2 ICAM1 RIN1 DIO1 CRYAB CABP4 SCUBE1 S1PR3 H4C8 MIPEP HPSE TMC5 ARHGEF25 KRT19 PREX1 TENM1 TRIM38 UGT2B28 LUZP2 BCAN PGLYRP2 MCCC2 GRIN3A IFI35 RAET1E IGFBP3 BAMBI TRDN SEMA6B TFF3 IFT57 CLU IL32 LPL GBA3 CPS1 TMCC3 RBPMS2 ZNF629 ANKRD2 CHST2 ZNF334 CORIN CTXN1 COL7A1 ST8SIA4 P2RX7 PCDH7 IL36RN PXDN ZNF737 TGFA APOC1 VPREB3 ZNF671 KDM5D LYPD6B LAG3 UGT2B15 FBXO15 MAP1LC3A GNAL SEMA3E TSPAN6 NAP1L2 CCNB3 GAGE1 TGM3 FOXJ1 DUSP15 CCDC74B GLI3 MUC13 MAP7D2 NRIP3 SLCO3A1 GPR27 RALYL TNNT1 LIPH TMEM59L DISC1 LSM14A IKBKE ALS2CL ADRA2A STK32A OAS1 ARAP3 PCDH1 TNFRSF11B C1QTNF9B ITGA3 USP9Y RHBG IYD TENT5A PRPF8 PTPRM KCNH2 PPL CRISPLD1 ITGB8 PLK2
Column: mmc5.xlsx-Top_changed_genes-Unnamed_1
Caption: See also Figures S4 and S5 and **Table S4**  Table S4. Top Changed Genes and Results of PANTHER Pathway Analysis Based on RNA-Seq Analysis, Related to Figure 5

Paper: PMC7292228 (part 1 of 2)
